Source: Rummagene, which extracts columns of genes from supplementary tables. Genes are given as human symbols even where the study used another organism, and not in the table's order.

Genes (6): ABCB11 AHR AR NR1H4 PPARA TP53
Column: v1.xml-Table_1-Gene_Hugo

Paper: PMC10569310
